Paper: PMC8267919
Source: Rummagene, which extracts columns of genes from supplementary tables. Genes are given as human symbols even where the study used another organism, and not in the table's order.

Column: DataSheet_1.docx-2-Table_S3_Differentially_expressed_genes_related_to_hypoxia_in_gastric_cancer
Caption: R software. The baseline characteristics of the screening and validation cohorts are shown ( **Supplementary Table S2**)  Click here for additional data file
Genes (41): AKAP12 ALDOC B4GALNT2 BGN CAV1 CDKN1A CITED2 COL5A1 DCN DTNA DUSP1 EDN2 EFNA1 EFNA3 FOS GAPDHS HK2 HOXB9 IGFBP1 IGFBP3 JUN KIF5A LDHC LOX MT1E P4HA1 PDGFB PGF PIM1 PLAUR PPP1R3C PYGM SERPINE1 SLC6A6 SRPX STC1 STC2 TKTL1 VEGFA VLDLR ZFP36

Column: DataSheet_1.docx-3-Table_S4_Differentially_expressed_genes_related_to_the_prognosis_in_gastric_cancer
Caption: R software. The baseline characteristics of the screening and validation cohorts are shown ( **Supplementary Table S2**)  Click here for additional data file
Genes (14): AKAP12 BGN CAV1 COL5A1 DCN DUSP1 EFNA3 IGFBP1 LOX PIM1 SERPINE1 SRPX STC1 ZFP36

Column: DataSheet_1.docx-4-Table_S5_Association_of_risk_score_with_Somatic_Variants
Caption: R software. The baseline characteristics of the screening and validation cohorts are shown ( **Supplementary Table S2**)  Click here for additional data file
Genes (20): ARID1A CSMD1 CSMD3 DNAH5 FAT3 FAT4 FLG HMCN1 KMT2D LRP1B MUC16 OBSCN PCLO PIK3CA RYR2 SPTA1 SYNE1 TP53 TTN ZFHX4
